Paper: PMC5579209
Source: Rummagene, which extracts columns of genes from supplementary tables. Genes are given as human symbols even where the study used another organism, and not in the table's order.

Column: 41526_2017_Article_28.nxml--Gene_symbol
Caption: of cells of the immune system.33 We chose seven genes, TAS1R3, TAS2R31, TAS2R43, TAAR1, OR51B**6**  GenBank accession number and chromosomal location of olfactory and taste receptor genes expressed in cells of the immune systemOR1A7OR51B6OR51G1OR51I1OR51Q1OR52A1OR52B2OR52B4OR52B6OR52D1OR52I1OR52K2OR52N2TAAR1TAS1R3TAS2R31TAS2R43
Genes (20): ACTB, ALB, B2M, B4GALT6, GAPDH, GUSB, HMBS, HPRT1, HSP90AA1, HSP90AB1, PLA2G4A, POLR2A, PPIA, RPL13A, RPLP0, SDHA, TBP, TUBA4A, UBC, YWHAZ

Column: 41526_2017_Article_28.nxml--Gene
Genes (16): OR51B6, OR51G1, OR51I1, OR51Q1, OR52A1, OR52B2, OR52B4, OR52B6, OR52D1, OR52I1, OR52K2, OR52N2, TAAR1, TAS1R3, TAS2R31, TAS2R43
